Paper: PMC11131956
Source: Rummagene, which extracts columns of genes from supplementary tables. Genes are given as human symbols even where the study used another organism, and not in the table's order.

Column: dddt-18-1755.nxml-Table_1-Gene
Genes (6): CASP1 IL18 PYCARD GAPDH IL1B NLRP3
